Paper: PMC7849413 (part 4 of 5)
Source: Rummagene, which extracts columns of genes from supplementary tables. Genes are given as human symbols even where the study used another organism, and not in the table's order.

Column: supp_gr.268516.120_Supplemental_Table_S7.xlsx-20201019_table_s05_txt-Unnamed_2
Caption: Supplemental Material
Genes (2486): L1CAM, SLC25A46, SREK1IP1, LINGO2, AOPEP, FBP2, TSKS, ARHGAP27, RNF145, SOCS7, SELENOO, ATP2B3, C1GALT1, SLF1, FBP1, EAF1, C19orf85, SSX4, TOPAZ1, ALG13, MAMDC2, SPOP, CCDC12, RUNDC1, SMARCA2, AMER1, SMYD1, RAMP3, USO1, KAT2B, TANC2, PABIR3, TAL2, NXPH3, RCL1, GLIS3, NPHP3, PJA2, C7orf57, MRPL35, SLC35A2, COL1A1, RIC1, BHMT, PTH1R, HOXA10, ITGB1, FKBP10, ST8SIA5, GAK, XK, MEX3C, APOO, LZTFL1, CCR10, VIPR1, JADE3, IFT74, JUP, RBP4, GJC1, GPR141, PLCD1, SLC10A3, FER, IZUMO2, GPR173, ELMO1, ALDOB, CMYA5, HOXB8, RIMOC1, HOXA13, AQP7, TAOK2, PRRG2, ANKRA2, TMUB2, EFCAB3, GLRA2, ZFAND5, NNT, FAM237B, MOCS2, ADAMTS6, ALG2, USP9X, NUB1, AGR3, TOMM5, FOXE1, MREG, ENTREP1, TTYH1, PIR, ARSB, PAQR4, HACL1, PRODH2, NOM1, TYRP1, FAM171A2, PDE1C, CLEC3B, EIF3C, PHKA2, GZMA, POLR1A, CREB3, MUSK, HACD4, RARB, STX1B, ODAD1, ZNF628, CD99L2, BET1, RPL36A, BRWD3, G6PD, WDR41, PTCHD3, ANOS1, ITPRID1, UBE2E1, UGT2A1, GCNT4, ZRSR2, POLD1, FRMD7, CACNB1, GBA2, DNAAF3, HOXA9, EREG, HOXA3, RAD23B, FIGNL1, SP8, EPS8L1, GPR50, RGS7BP, GRPR, RICTOR, GPM6B, KIAA1328, GJD3, SLC9A6, BMI1, CCR1, PSMB3, PLP2, ADAM22, IL3RA, UBE2E2, CWC27, ALAS2, ALDH7A1, SPIN2B, RIT2, CHMP3, FTHL17, HAUS7, EOLA1, TMEM31, TMC2, ACO1, LRRC37A, ARHGEF28, CACNG8, DNAJB6, IFNE, UBTF, RENBP, PRKAG2, DHDH, PCSK5, BLOC1S5, NOL6, ACBD7, TJP2, GPR179, KCNE5, STK17A, CACNB2, SAMD14, OFD1, CXorf38, FOXB2, C18orf21, MXRA5, TMEM86B, SLC39A12, ASTE1, FGF21, SOX3, SNX30, WNK3, FHL1, TOP2A, ANKRD28, MSRB2, QPRT, HEPH, TRPC5, MYO5B, RAB33A, AWAT2, CETN2, CD8A, SCML1, RFK, FAM120C, ADGRG2, CXorf65, MIEN1, FBXO10, RPL28, GTPBP6, RECK, ORMDL3, PSMC5, NAGLU, NDUFA3, RSU1, TFPT, C18orf54, NUPR1, ZBTB5, LRRC19, CAPN6, EBF3, SCN10A, CER1, BRCA1, PLEKHA8, SLC28A3, CNOT3, APEX1, TRIM69, ACTL7A, ITM2A, CD180, MATCAP2, AVL9, SNX13, CLDN2, MCF2, GAS1, PRR14, TECRL, TLE4, NKRF, RNF113A, ZBTB33, C1QL3, SUSD5, ATP1B4, PPEF1, PRTFDC1, RGP1, TWIST1, AP3B1, SH3KBP1, MLLT6, CLDN6, KIF18B, DMXL1, RBMX2, IGFBP1, LRRC3B, ARHGAP36, DCTN3, HABP4, RCN3, RIBC1, PARP8, PQBP1, RAPGEFL1, MAGEB17, DNAI1, ATP5F1A, MPLKIP, TMED7, AMELX, TSC22D3, DIP2C, NSDHL, CKS2, FBXO4, NSF, SATL1, SGO1, PSIP1, HSD17B4, KLHL13, MPP2, RCVRN, IQSEC2, TMPRSS11E, KPNB1, SLC24A2, COL28A1, PYCARD, GJD4, PRR12, MAZ, GPKOW, GTPBP4, GALNTL5, ARL13A, RIGI, SLITRK4, NUDT12, ATXN2L, PGAP4, IDS, NOX1, GSDME, VPS25, HCFC1, TEX11, TMEM47, METTL2A, ZNF185, DHX29, STAM, TESK1, FECH, HTR2C, PIK3C3, NR4A3, MAST4, PRR15, TRAK1, DNAJB5, ARK2N, KLHL4, COPZ2, AIFM1, NFIB, BECN1, ARL4A, ZNF652, SSX1, TMPRSS11B, TRPM6, NLN, RPL17, AARSD1, LAS1L, PP2D1, ALDOA, CDIPT, KIF22, PIGG, NDUFA1, HNRNPK, VILL, SETD9, NFATC2IP, IGF2BP3, CNP, FHOD3, KCTD12, IGFBP4, SNX10, ODAD2, HEXIM2, SLC39A2, SOSTDC1, NDUFAF2, TEAD2, FKTN, CDK13, NADK2, LPCAT4, UBAP2, ABCB1, ERAP1, CCNY, AP1S2, EVX1, BTC, PRR16, PRADC1, STRADA, VMA21, TMEM185A, ASNS, RPL14, PTCD2, PLCD3, PRR29, FAM117A, IL31RA, CXorf58, ZSCAN18, PIP4P1, TMEM255A, EBP, STAC2, PLCL2, TMEM215, MAP7D3, ANKRD17, ZC3H12B, REEP1, COMMD10, UGT2A3, ATP8B1, SUV39H1, SEC61G, NHS, GARIN5B, ADAMTS12, FTSJ3, PUDP, STARD3, TNPO1, WIPF2, THNSL2, SLC25A13, ASIC2, TSPAN4, SGTB, SULT1E1, TUT7, BBS9, TEP1, DAZL, TUBG1, SDHAF3, NT5C3B, POLR3G, PITRM1, CCDC43, PRUNE2, EPHA5, UBE2R2, PTGER4, WNT3, MNX1, KCNJ9, FERD3L, TMPRSS11D, PRSS8, HSFX2, CMTM6, NRP1, RNF103, TAB3, P2RY8, FANCD2OS, ALS2CL, ERCC6L, CRLF2, DNAAF19, ZMYM3, CDC42EP5, FAM156B, MTCP1, GATAD1, C9orf40, AGXT2, EGFR, CHMP1B, FREM3, FAM174A, SMU1, MSL1, EXOSC7, SP4, CCDC127, TMEM187, IGFBP3, DBF4B, PYY, DIPK2B, CCDC126, ITGA2, NMT1, SPAG8, UGCG, WNT9B, SLCO4C1, PPP1R3F, ICA1, MAP3K3, ITGA1, GHRHR, NSA2, DMBT1, ASB12, CEP78, DHRSX, ASB16, GYS1, MYO3A, TBC1D10B, CCNB1IP1, TMEM108, RNF40, NEXMIF, ABI1, EMC10, SLC35D2, HROB, RAD17, FYCO1, UBL4A, KIF27, PDHA1, PNKP, RPL37, RAPGEF5, EOLA2, PNMT, SLC25A43, COX6B2, FRMPD3, DGKQ, TNS3, UBE2M, SLC12A2, NBEAL2, ULK4, CEBPZ, TCAIM, ANO10, SLC17A7, TMEM175, CEP72, SREK1, BRIX1, HTATSF1, CHM, PGGT1B, CCBE1, ATRX, TEK, FUT1, SEC61B, ZNF366, KIAA1958, KLHL11, ZNF385D, MYO1D, COA1, ALPK2, RPL27, SYN1, SULT1B1, ANG, PAIP1, GARS1, TRIM71, P3H4, CELF4, FUT2, MSH3, RANBP3L, SPIN1, CD5L, LPAR1, SMAD7, NEUROD6, PITPNA, MRPL3, HMGCR, VPS50, SGCA, SMIM19, FBRS, SLC27A6, GNG10, AP3S1, HMGB3, HSD17B10, CUBN, MCTS1, INTS6L, VWA5A, CLDN34, DBF4, RUVBL2, ATP6V0A1, SH3BP5, RHOBTB3, CORO2A, ELK1, FZD8, ITGB8, ENKUR, ARR3, FYRD1, RPS6KA3, CCK, CXCL8, SNX12, TSTD2, OSMR, MACC1, WIPF3, RAB5A, POU3F4, ESM1, ZEB1, SFRP4, COASY, SGF29, SEM1, WDR45, ASB4, TRO, GAL, UPF3B, GLCCI1, EDA, ACAA2, ECPAS, SLC6A16, BOLA2, WDR44, FRRS1L, TTC21A, MAGEB5, SAMD9, KMT2C, KIF5B, MPC1L, PLPPR1, NT5C3A, INO80E, CYCS, LRRD1, MOCOS, DMD, IPO11, CTF1, ACTR3C, LENG8, GRB7, NDRG2, ERAS, DIAPH2, F8A1, VSIG4, SERF1A, MRPS27, UBE2Z, AFM, CARTPT, FAM199X, CNTD1, PRSS53, EPB41L4A, MAP1B, CCNB3, TSR2, CSTF2, OCRL, TLN1, KAT8, TBX22, DUSP9, METTL16, RETREG3, MAPK3, IFI35, SYTL4, NRK, ITGA3, ARX, MAGEE1, OPHN1, HOXB9, RAB39B, RAD1, SNF8, GNA14, PDK2, PCSK1, CCDC125, SHISA7, VIM, PTPRN2, NDP, SNRNP70, RBM41, CMC1, THNSL1, TMEM252, BAMBI, MTAP, TMEM245, IL13RA2, PNPO, LYSMD3, STAT5B, THAP1, TMEM232, GLB1, NMT2, TMEM196, PDZD2, CHRDL1, ATG10, CPNE4, MUC3B, CPT1C, EDIL3, CENPI, MLLT3, HOXB7, PRKAA1, S1PR3, STARD6, SKIDA1, PFKFB1, TDRD7, SULT2B1, ITGAD, NEK11, ZNF711, GPR143, RXFP3, ATG4A, KCND1, ERBIN, DMRT2, RORB, PRMT1, RNF180, LENG9, SKOR2, DLX3, SMARCE1, SETBP1, PLIN2, MPP3, TNNT1, SPIN2A, F9, THOC6, DCC, ATP6AP1, TTC39B, KCNN2, OSBPL10, IRS4, ARSL, CNOT10, IDH3G, CD72, KDM4C, NIPSNAP3A, DGKK, VAT1, MAMSTR, REG4, RHEB, RPS9, MID1, ZNF81, ZXDB, ISCA1, TENM1, GPR174, MAP3K8, CASK, VAMP7, MEGF10, SEC11C, GDA, SOST, DLEC1, SV2C, SLC25A39, MFAP4, FGF13, GALT, IFNA1, CYLC1, C1QTNF3, MBLAC2, GIN1, SHROOM2, TNFRSF14, BMX, SLC6A20, CLDN12, ZC4H2, MINDY4, CTNNB1, CCR7, GPNMB, FEM1C, CAPSL, PASD1, INIP, OSTF1, SRP19, SPMIP10, ELAVL2, ITGB1BP2, TEX10, NAT14, CYSLTR1, LARS2, NTRK2, ACAD11, CNTNAP4, POFUT3, F2R, RBM3, WNT3A, XG, TAF9B, PNPLA4, NOP10, CCL21, CA4, ZNF804B, RNF128, RNF112, NARS1, INHBA, KHNYN, NMRK1, TAF1C, KCMF1, KIAA0825, AK6, SLC16A2, MYADM, CDK7, ATP2A1, CCDC47, KLF4, USP11, ALDH1A1, LURAP1L, GPC3, SPACA5, CXorf49, MKX, B4GALNT2, AOC3, THRB, NPR3, LHB, MECP2, TRMT2B, PPIP5K2, ABCB5, FTSJ1, CACNG6, PAGR1, SLC30A5, CDCP1, ACE2, KCNV2, SPAG6, BTF3, PUM3, PPP4C, LMBR1, GDPD3, IRF3, SPMIP7, SUSD1, EIF2AK3, IL7R, TIMP1, TRDMT1, PALS2, TBX21, PRKX, PLEKHM1, VPS16, MYRIP, RTL3, SELENOP, PGRMC1, CCR2, IGBP1, PFKP, XPA, MRPS30, SLC22A14, MED14, SRRM2, COMMD3, TBKBP1, GLIPR2, GLRX, NANS, SBK2, ZXDA, BRD10, GRIN2D, PLPP1, PPP1R17, CHIC1, RDM1, SACM1L, TRAPPC13, PTGES3L, CHN2, DNAJA1, NCBP2L, HCFC1R1, LRRC46, ELL2, ENHO, RASGRF2, MED24, MCC, HAPLN1, TRAPPC2, HAUS6, IRAK1, F8, FXN, COLQ, TSPAN6, STEAP4, TBC1D8B, RFPL4A, ST8SIA6, FUS, IL11, DNAJC25, MAGED1, SEMA4D, OTC, ARL14EPL, LPAR4, SMAD4, RARA, BLVRA, SLC14A1, HSFX1, DYNC1LI1, RFPL4B, IKZF1, CDX4, CHD8, OTUD1, SSX4B, ANKIB1, ITGAM, NOD1, ABCA1, EPOP, LSM12, TAFAZZIN, DACH2, HOXB13, TRIM27, CMTM7, ZCCHC9, CCDC120, RRAS, ADCY1, CX3CR1, ANKRD31, PCYT1B, VCAN, FBXO47, MMGT1, NPEPPS, PRF1, BCOR, ATP5ME, SCART1, SMARCD2, GPR119, GPX8, MED1, RAB18, TASL, PDZD4, SNX24, GRHPR, KLHL34, APTX, PRR15L, RPIA, VBP1, TRIL, CREB5, XPNPEP2, FBXL20, METTL6, ZNF282, FYB1, EFTUD2, DDX4, C9orf72, DLX5, NKTR, EFNB1, FOXO4, PDE4D, GSPT2, ACBD4, NUP42, KLHL15, CTPS2, TSPAN7, CCDC7, FGD1, MBOAT7, HOXB4, CCDC13, ACVR2B, SHH, PIP4K2A, PLGRKT, PHEX, HOXA4, MRC1, ARMC5, GRIN3A, CITED1, WNT9A, STS, PHAX, CDK6, SH3BGRL, DGAT2L6, SLC1A1, POMK, ASMTL, NUP155, VPS13A, ADCYAP1R1, PARP2, MRC2, FRMPD1, NXPH1, HTR1A, PORCN, VIPR2, KCNH6, SP2, MTMR1, RPP38, AUH, GGCT, CD19, PARM1, MEF2C, ARSF, NTN5, SRPX2, APOOL, STMN1, IBA57, KIF24, CASP14, FKBP9, BNC2, SNRPD1, PPP1R9A, APH1A, ZNF397, TARM1, GKAP1, DMRT1, HOXA2, CLCN5, AGTR2, EGFLAM, MCTP1, ELAC1, SYT3, TPK1, ZNF41, SLC12A3, PLEKHA4, ARRDC3, PLCXD3, PIP4K2B, SEC22C, PHF8, SNCAIP, ZNG1A, MSANTD3, DNAJC1, PARD3, CDC20B, SDR39U1, BCLAF3, EBF4, CHMP2A, CAMP, SCAMP1, SLC9A3, NR0B1, PTTG1IP, NR2F1, GABRE, MPP1, ZDHHC9, ALDH16A1, MAGEH1, SPNS1, MAGIX, SMAD2, MORC4, CPLX4, NDUFB11, SATB1, GPR158, CA9, RHOG, LRCH2, ARB2A, IL1RAPL1, RAI14, RAB27B, SLIT2, ATP5MC1, CLN3, AR, GPD1L, TMEM174, GAB3, CCNO, C6, G3BP2, CBX3, GIP, SMC1A, KDM5C, RGN, NKAP, H2AP, CYP51A1, UPRT, CD2BP2, TEX28, AGGF1, POC5, CEMIP2, AGR2, PEX1, FBN2, RAB41, UNC13B, IL13RA1, KRCC1, ENTPD3, POLR1F, TRMT10B, SCAF1, FGF16, LMAN1, MID1IP1, ARSD, SCN4A, MAP3K1, HHATL, TNS4, EMP3, ASPDH, VWC2, PPP1R1B, APC, PDCD6, DMRT3, XYLB, WAS, MARCHF10, GPATCH8, PLXNA3, BRS3, ADGRG4, PPIC, TAC1, ITGA9, PHKA1, PPP1R9B, U2AF2, EXOG, TGFBR1, PRKCG, LOXHD1, CPLANE1, GFAP, ACAA1, GYG2, SNX2, STAG2, ADAMTSL1, SPMIP4, HSD17B3, SUPT20HL2, HOOK3, CCNH, HOXB6, CFP, OBSCN, DCLK3, CETN3, DBP, JMY, YTHDC1, TTC23L, MIER3, ZNF674, HEPACAM2, CCDC152, HCN1, GOLPH3, ZNF668, HOMER1, CDKL5, AQP3, TLK2, TBL1X, PRRT2, TUSC1, CERT1, NFIL3, SYNGR4, GLDC, RNF38, UBA6, INVS, MSL3, ZNF157, ELP1, GADL1, RS1, MRPL32, TMEM38B, COL6A6, LIX1, SMPX, GDI1, MBNL3, CDK5R1, CLTRN, DUSP3, ARF1, NIPBL, NUDT10, PIK3R4, GPR82, ISL1, ZIC3, CUL1, FRMD3, RAI2, WDR36, IL6, SLC25A5, GABRQ, SPTLC1, ADGRV1, EMC4, GARIN4, EIF1, TACO1, CCDC68, ZNF646, SPIN3, UMAD1, RBMX, CSF3, CLXN, TAF7L, UBE2S, CDC42SE2, FAM221A, ASB11, TSPYL2, ZNF367, ATP2C1, CENPC, MALSU1, GTF2H2, SHOC1, EIF1AX, SPMAP1, RUSF1, GLOD5, KRAS, NR1D2, SLC5A2, SLC22A13, TRIM23, ANKMY2, AKT1S1, SPHK2, RPL15, PRRG1, ATP11C, BRSK1, CCDC106, MTHFD2L, HEXIM1, MBD2, BCKDK, PIGO, LRRFIP2, TOP2B, TPPP, MELK, ONECUT2, POMGNT2, EGFL6, DHX8, CACNA1F, CDK16, ESYT2, RRAGB, PNP, DYNAP, SLC4A7, ARL15, CD79B, CBX1, PON1, TREX2, SPAG9, GZMK, IL6ST, MBTPS2, SLC27A5, CFAP69, ITGA8, ODAD4, GORASP1, KGD4, CHD1, FOXP3, CRPPA, SOCS3, MAPK4, AMACR, PDSS1, RAMP2, ZSCAN31, HACD1, ANKRD34B, NIM1K, HERPUD2, SLC9A7, FIZ1, ZPBP, CAPN7, C5orf63, CREM, MYORG, HDAC5, SPMIP6, XIAP, ACOT9, ZCWPW2, PPP6R1, ZNF532, PIK3R1, KANK1, SKAP2, NUTM1, SYT5, TMC1, SLC20A2, CCR5, ST8SIA3, CYP8B1, RFESD, MSN, ZBTB35, LSM5, TAX1BP1, ZSCAN16, AWAT1, GUCY2F, NGFR, PCDH11X, CASD1, SPRY3, PRRG3, ARL5B, STT3B, RPRD1A, TPPP2, NEK10, TMC4, MLANA, CCDC160, CHMP5, PNMA5, CRK, ZNF182, SCRN1, HINT2, DDX3X, LYRM7, ENC1, ARSH, LIN7B, PHB1, MLX, GPR34, GARIN5A, GABRA3, TMSB4X, CWC25, NAT8, ARHGAP4, TBC1D25, SPACA4, RAB9A, LARP4B, OXNAD1, ZSWIM9, ABCB7, LIMD2, NRG1, MVP, PGAP3, PTBP3, YIPF6, UBAP1, TOPORS, MSMP, PLP1, ZNF474, PAX6, PPWD1, MRPL17, THRA, ZBTB47, GAD2, SLITRK2, STARD4, SLC25A53, DPP6, OTUD5, ZNF219, F2RL1, TLR8, HTR5A, CHRNB3, DNAH11, MTURN, BGN, KCNJ14, NGLY1, ARHGEF9, WWC3, NAIP, SUPT16H, NAA10, SLC26A1, ASB9, SLC25A14, IQGAP2, TOX4, SBK3, GLA, WNK4, LANCL2, KLF8, DIMT1, TMEM143, TMEM161B, CLDN9, SPINK4, ZMYND11, SNAP47, ARMC3, TGFB1I1, FBXL19, ZBTB7C, FZD2, SNX18, SEPTIN6, GSDMB, MAMLD1, HOXA7, MTX3, CORO1A, PABPC1L2A, MUC17, HOXB5, PSMC3IP, DLX4, NPVF, C5orf34, FAM9A, KLHL26, PLK2, ZNF883, PTH2, KCNH8, TRANK1, ENOX2, CNTLN, PIGA, NR1H2, SLC44A1, PDIA4, FAM133B, CEP120, TOPBP1, IL1RAPL2, CD274, TBX6, GJC2, DCAF10, RPL13A, GRWD1, DIRAS2, ARHGAP21, BFSP2, CCT7, JCAD, H2AB1, KLF6, THBS4, STX4, VGLL1, NPSR1, ACTR3B, CRHR2, DCAF7, KIF4B, C9, SEPTIN7, CXXC1, ATF5, PRPS1, TCF4, LRRC3C, BTK, YME1L1, TICAM2, LRRC72, NUDT2, TULP2, TRIP13, NPY, RPGR, CA5B, WDR37, CAMK4, POLK, ACOT12, C7orf25, EFHC2, VMO1, DHFR, GOSR2, AQP1, SULT1C4, LIG1, RFX3, TENT5D, TMIE, GOLM1, AGMO, KASH5, PTER, FLT3LG, BCAP31, COX7C, GNGT2, EZH2, PDCD6IP, NAPSA, GLRX5, SETD2, ME2, SIGLEC15, TMEM164, ITIH6, FRMPD4, DENND4C, WAC, SPEF2, IDUA, TBCA, C7, YPEL3, FAM187A, AFF2, KCNH4, CNGA2, MAOA, ISOC1, PHKG2, SLC1A3, CDC6, SCN5A, XRCC2, FAM81B, TIMM17B, NKIRAS1, DOCK11, CTSL, MID2, OTP, DOCK8, ERCC8, KATNAL2, ZNF444, CNTFR, DCAKD, FABP1, UTP15, SVEP1, ZCCHC7, C19orf81, NXNL2, ZNF853, EMD, CXCR6, PLA2G4C, F2RL2, ETV4, SSBP2, KREMEN2, CLDN4, HS6ST2, MAOB, POU6F2, CSGALNACT1, TRPM4, CNPY1, JMJD4, SLC51A, FNTA, AVPR2, LHFPL1, AP2A1, STK31, ZDHHC3, ZNF630, CNTNAP2, THSD7A, GRIPAP1, ATG12, EPN1, SCN11A, B4GALT1, PAK3, EZHIP, YAE1, DCP2, DKC1, SNX11, CYTH2, RAB9B, LOX, ZNF420, PSME3, MTMR8, HIBADH, GATA1, CKMT2, MACIR, KCNA7, KBTBD2, CUL4B, PTGR1, STEEP1, SDHA, CLEC11A, DNASE1L1, DPY19L1, CHST14, ACSL4, C9orf85, RGMB, FANCF, GRAMD2B, FOXI3, TMEM98, DMGDH, SLC4A1, CDK12, CARNMT1, SYP, SNAPC3, SHLD3, TMOD1, MAGT1, GEMIN8, HEXB, MEIOC, KLF17, SLC45A2, NR1D1, SLX1A, RNASE4, HMGN5, BDP1, CFAP119, GLI3, PHF6, MARCHF3, CCDC112, CAAP1, MTMR12, CMTM8, RPS6, AKAP9, RPSA, HOXA11, ERP44, DEPDC1B, PSMA2, BMPER, SLC46A2, SLC6A8, CRTAP, FATE1, PSAT1, G6PC3, NUDT11, PGM5, RMI1, MYL11, PSMD10, SHC3, FREM1, IL2RG, TTC5, AGTPBP1, XRCC4, SLC25A38, SRCAP, JAK2, PCED1A, RND2, GALNT1, ASMT, SERINC5, EIF1B, AKAP4, PLXDC1, CUL2, NYNRIN, SH3GL2, ABHD17B, FMR1NB, GCNA, MBD1, SMS, CSF2RA, APBB1IP, DAB2, PCDH19, HOXB1, CCDC171, TRIM72, TMPPE, TAGAP, HCCS, CHST7, GFM2, EMB, SMYD5, ARHGEF40, PSMD3, MAPK7, ARHGAP12, DYM, CDCA7L, TKTL1, SACS, SLC6A14, FAM3A, GALNT11, ST8SIA4, KAT2A, PAX5, SAGE1, ZFR, WDR13, RPA3, TBC1D17, ACE, PSMD11, AMMECR1, MEOX1, NFE2L1, TMEM171, CALCR, TRIM28, GHR, FOCAD, VEGFD, PAM, SH2B1, UBP1, ACBD5, XKRX, BICDL2, HCRT, FOXD1, OXSM, CFAP47, MALT1, TARS1, LMBRD2, MAP3K14, OSGEP, HOXB2, FH, RABEP2, PRPS2, SEPTIN1, TENT2, NALF2, UBA5, EFCAB13, EIF2S3, TNMD, ACKR2, ISOC2, CSRNP1, FUNDC1, TUFM, MCCC2, SPIB, MAPT, MED25, CNKSR2, SUPT20HL1, GCNT1, TOMM7, PRDX4, CDK5RAP3, CCR4, MOB3B, MED18, EDA2R, AMPH, SEZ6L2, HSPB3, FUNDC2, EN2, BCORL1, HOXB3, SIGMAR1, HSDL2, PDE6B, IMMT, SETD1A, PLXDC2, PSD3, GNL3L, FGF10, MTPAP, AOAH, DUSP21, TFPI2, MLLT10, STAT3, FANCB, ADAMTS19, FUZ, SASH3, INSIG1, HMGCS1, CABP5, WDR86, CCR9, CCRL2, SBK1, XCR1, ERBB2, TLE1, SKIC3, STEAP1, VSIG1, FOXR2, ATP6AP2, FANCC, SMC5, VCP, SEMA6A, COX6A2, MAGEB6, ITGAX, DDC, SAXO1, GARIN6, HAUS1, REEP5, GRB10, WDR7, ZPBP2, COBL, UBQLN2, SECISBP2, C1orf35, PLCXD1, SSX2, NONO, SH2D1A, MEOX2, ZFX, ZBTB45, DTWD2, PRLR, TGM4, MED12, HOXA6, UTF1, DAPK1, SACK1E, TLCD3B, PNMA3, RBMS3, CCL19, SKA1, CRHBP, PDK3, BZW2, MRPL50, DGKB, MASTL, GNG11, ACCSL, PIN4, PAXIP1, C18orf32, DLX6, TTLL6, EFHB, KIAA1143, PNCK, RASA1, PLAA, RDH8, IGF2BP1, RBM33, SYT4, LNPEP, PYDC1, SSX5, RPL19, GPC4, ACP3, PRXL2C, APEX2, FTL, MEFV, MAGEB1, CNTNAP1, RAP2C, TRIM36, ZDHHC21, SRCIN1, OSBPL7, COL4A5, PDK4, NLGN3, UXT, MLH1, RBM10, PRRC1, LIMD1, DLG3, TPM2, KCTD13, MARVELD2, CPLX1, NHSL2, PKMYT1, ZSWIM6, OSBPL3, HAP1, SRPX, MRPL45, LRRC4B, MINDY3, ACER2, GRIA3, SYTL5, SSX3, CHRNA6, TMEM150B, PHOSPHO1, FKBP14, RAB3C, FSD1L, KDELR1, SSR4, KLF9, TNFAIP8, MIOS, MRPL55, ADAM11, UTP14A, PDE8B, SHB, KLHL40, CD40LG, HUWE1, ERMP1, MALRD1, XIRP1, PPP2R3B, INTS10, TMEM267, OXSR1, TCHH, SLC35B1, MAP3K15, RLIM, TMEM265, FMNL1, HSPBP1, PPP1R12C, SLC38A5, BCL2L12, MYL4, SMC2, ATXN7L3, METTL17, MMP25, THOC2, IKZF3, BSPH1, ARPP21, RADX, CA11, GUK1, ZBED1, ORAI3, STEAP2, COX18, KMT5C, CCR3, SLC25A51, SVIL, PIM2, LONRF3, ZG16, RIOK2, SYK, SRPK3, ERCC6L2, RPGRIP1, ARHGAP6, TMEM106A, NEUROD2, DUSP14, HGSNAT, CDKL2, ZMAT1, CDKN2B, ANXA1, GOLGA4, SUGCT, QNG1, DNAAF6, FMR1, HSD17B14, HDX, PWWP4, KCNC3, NSUN6, CD37, BCL7C, MTREX, NEBL, GRP, TPSG1, RLN3, KIAA1217, CACNG7, MPP7, PTPRH, SCRN2, ZDHHC15, PIH1D1, ROR2, MAGEA1, AMOT, LIFR, CDO1, ARHGEF39, ANKRD55, BRD9, UPP1, ARL5C, ASPHD1, TBC1D2, PCSK1N, REPS2, PTF1A, FBXL17, SUN3, RNF32, CENPK, TXLNG, AOC2, CD99, GADD45G, MAP7D2, S100Z, COL6A5, BCAT2, POLA1, CDC14B, PRAF2, ZFYVE16, HEMGN, SSNA1, YY2, ABI3, ATOSB, SMIM9, SCIN, TPGS2, AK3, MYBPC2, RPRML, ABCD1, LASP1, NCBP1, SRI, STARD3NL, EXOC3, GDNF, NBR1, VLDLR, PTAR1, BEND2, PHF24, ADARB2, BAX, RPL39, HDAC8, CLIC2, SMIM15, BMP15, CFC1B, ATP8B4, EFNA5, ABHD5, FLNA, RNF20, DNAJC21, SLC38A9, NAA35, ZNF462, ESX1, NME8, IDNK, USP51, NXT2, GRN, H2AB2, KAT7, GARIN3, PDZD11, CLCN4, ELF4, LVRN, GSG1, APBA1, RUSC2, HOXA5, EPDR1, SLC7A3, RUNDC3B, AKAP17A, RASEF, MPDZ, ACP4, SLC49A3, PRPF31, GJB1, SCML2, DNAJC7, ZNRF2, TRA2A, NKIRAS2, TMEM101, BRCC3, UHRF2, HIRIP3, ETV1, NEDD4L, TNXB, MOSPD1, ARSK, RAB35, OGT, MAGED2, DOC2A, CYBB, EZH1, TMEM158, HUS1, PRLH, TXNL1, RALA, SLC12A6, GASK1A, GNAQ, SHOX, KIF9, KLHL18, ITGA2B, SGCE, TTC33, JOSD2, FCHO2, TMPRSS11F, PTCD3, DPH3, SAT1, MOSPD2, PCGF2, CCDC22, LMTK3, MYH14, CPVL, DRP2, PRDM6, RPL18, KRIT1, DCAF12, NOSIP, PTCH1, SUB1, PTPRD, POF1B, PLXNB3, CTDSPL, ARID3C, IKBKG, PRICKLE3, STK26, COL1A2, TMEM106B, TBX20, FAM47C, KANSL1, CLASP2, CAVIN1, G6PC1, CRHR1, DCX, EPG5, MTM1, SNRK, ELOVL7, CROT, C9orf152, MAGEB16, NREP, TMLHE, CFAP53, DCTPP1, FAM169A, HYCC1, BAG1, OXCT1, AKAP14, FST, ZNF398, TAF1, SYAP1, EOMES, PPFIA3, RPS4X, PIP5K1B, CALCOCO2, TMPRSS11A, KDM6A, UBA1, ARK2C, TCAP, PGK1, RAX, NAP1L3, VSTM2A, MAGEB10, SSC5D, POLR1E, RPL10, MAGEB18, HDHD2, COX7B, KIF15, IFNB1, ARHGEF6, ANKDD1B, BORCS6, CBLL2, RPL23, POLI, ITGB3, EEPD1, TRIM14, GK, SMARCA1, IL11RA, PHF14, DNAJC13, TRABD2A, TGFBR2, NPR2, PELO, SLC25A6, ITGAL, NCAPG2, CFAP97D1, RFTN1, TLR5, KIF2A, SSX2B, NLGN4X, HDAC6, LAMP2, TRPM3, STAC, RUNDC3A, AHR, LANCL3, FZD1, FAAH2, JAZF1, RASIP1, FAM219A, CDC27, INO80C, DYNC2I1, ELOB, C10orf67, TIMM8A, TLR7, HNRNPA2B1, ANLN, SKP2, TYW2, TFE3, RPP25L, HDAC9, RPS23, RBBP7, CDC37L1, S100G, ZNF608, HECW1, LMNB1, USP27X, MYD88, EPC1, RNF170, LHFPL2, C1GALT1C1, LIPG, TSEN34, VKORC1, TMEM8B, LENG1, ZNF275, CXCR3, SHROOM4, STOML2, HPRT1, SLC16A7, UGT2A2, WDR48, TSPAN13, ZNF830, TCEANC, SOWAHD, PTCHD1, PTOV1, GPBP1, GTPBP10, CDK14, GNE, UBQLN1, BTD, MRTFA, MINAR2, UBE3C, COL6A3, YTHDC2, TMEM167A, APLN, TBC1D5, FAM171A1, ARHGAP23, PSTPIP2, SHANK1, DCAF8L1, CHSY3, SSX7, ITGAE, LPL, TNFRSF12A, PLS3, TSNARE1, RBFOX1, DDX42, GDPD2, RIPPLY1, OR13H1, CAST, OPN1LW, MRPL10, STARD8, LRRC36, UBE2A, RP2, RMND5A, RP9, HOXA1, C1QL1, SH2D4A, GH1, PCGF3, ARL4D, MAN2A1, DYNLT3, CTIF, CDV3, CENPH, RPS6KA6, KLHL7, NTF4, AZI2, PIAS2, EPGN, CLTA, TMEM35A, WDR70, ZSCAN30, IDI1, ZNF385C, NYX, VPS41, FBXO41, THAP7, SP6, CTXN3, SRFBP1, CPXM1, TNNI3, ACLY, SLC25A40, COQ10B, CASC3, TMEM238, NUCB1, RBM48, P2RY10, CCR8, ATP7A, FAM50A, P2RY4, IER3IP1, NDUFS4, ARAF, DYNC1I1, FTH1, HINT1, HSD3B7, VOPP1, GPR101, PABIR2, TXNDC2, SKAP1, FAM151B, NUP62CL, FANCG, AREG
